Paper: PMC11532988
Gene lists read by software from the paper's tables and supplementary files (Rummagene). Names were converted to human gene symbols, whatever the organism studied; row order is not kept.

Column: mmc3.xlsx-in_silico_TF_binding_prediction-Motif_alt_id
Genes (31): EHF ETV6 GATA2 GATA4 GATA5 GATA6 KLF1 KLF10 KLF12 KLF14 KLF4 KLF5 KLF7 MAZ MEIS2 MEIS3 PATZ1 SMAD2 SP1 SP2 SP4 SP5 SPIB TRPS1 ZBTB7B ZNF148 ZNF189 ZNF263 ZNF281 ZNF317 ZNF740

Column: mmc3.xlsx-DNA_binding_domains_cloning-Gene
Genes (15): ELK1 ERF ETV6 GATA2 GATA4 GATA6 KLF10 KLF4 MAZ MEIS2 MEIS3 SP1 SP2 SPI1 ZNF189
